Paper: PMC12455829 (part 2 of 5)
Gene lists read by software from the paper's tables and supplementary files (Rummagene). Names were converted to human gene symbols, whatever the organism studied; row order is not kept.

Column: 11658_2025_792_MOESM8_ESM.xlsx-1_BRG1_IP_MLS_vs_EWS-Unnamed_2; 11658_2025_792_MOESM8_ESM.xlsx-2_DDIT3_IP_vs_BRG1_IP-Unnamed_2
Genes (1628): ADNP, ADNP2, AEBP1, AEBP2, AHCTF1, AHDC1, AHR, AHRR, AIRE, AKAP8, AKAP8L, AKNA, ALX1, ALX3, ALX4, ANHX, ANKZF1, AR, ARGFX, ARHGAP35, ARID2, ARID3A, ARID3B, ARID3C, ARID5A, ARID5B, ARNT, ARNT2, ARX, ASCL1, ASCL2, ASCL3, ASCL4, ASCL5, ASH1L, ATF1, ATF2, ATF3, ATF4, ATF5, ATF6, ATF6B, ATF7, ATMIN, ATOH1, ATOH7, ATOH8, BACH1, BACH2, BARHL1, BARHL2, BARX1, BARX2, BATF, BATF2, BATF3, BAZ2A, BAZ2B, BBX, BCL11A, BCL11B, BCL6, BCL6B, BHLHA15, BHLHA9, BHLHE22, BHLHE23, BHLHE40, BHLHE41, BMAL1, BMAL2, BNC1, BNC2, BORCS8-MEF2B, BPTF, BRF2, BSX, CAMTA1, CAMTA2, CARF, CASZ1, CBLL2, CBX2, CC2D1A, CCDC169-SOHLH2, CCDC17, CDC5L, CDX1, CDX2, CDX4, CEBPA, CEBPB, CEBPD, CEBPE, CEBPG, CEBPZ, CENPA, CENPB, CENPS, CENPT, CENPX, CGGBP1, CHAMP1, CHCHD3, CIC, CLOCK, CPEB1, CPXCR1, CREB1, CREB3, CREB3L1, CREB3L2, CREB3L3, CREB3L4, CREB5, CREBL2, CREBZF, CREM, CRX, CSRNP1, CSRNP2, CSRNP3, CTCF, CTCFL, CUX1, CUX2, CXXC1, CXXC4, CXXC5, DACH1, DACH2, DBP, DBX1, DBX2, DDIT3, DEAF1, DLX1, DLX2, DLX3, DLX4, DLX5, DLX6, DMBX1, DMRT1, DMRT2, DMRT3, DMRTA1, DMRTA2, DMRTB1, DMRTC2, DMTF1, DNMT1, DNTTIP1, DOT1L, DPF1, DPF3, DPRX, DR1, DRAP1, DRGX, DUX1, DUX3, DUX4, DUXA, DZIP1, E2F1, E2F2, E2F3, E2F4, E2F5, E2F6, E2F7, E2F8, E4F1, EBF1, EBF2, EBF3, EBF4, EEA1, EGR1, EGR2, EGR3, EGR4, EHF, ELF1, ELF2, ELF3, ELF4, ELF5, ELK1, ELK3, ELK4, EMX1, EMX2, EN1, EN2, EOMES, EPAS1, ERF, ERG, ESR1, ESR2, ESRRA, ESRRB, ESRRG, ESX1, ETS1, ETS2, ETV1, ETV2, ETV3, ETV3L, ETV4, ETV5, ETV6, ETV7, EVX1, EVX2, FAM170A, FBXL19, FERD3L, FEV, FEZF1, FEZF2, FIGLA, FIZ1, FLI1, FLYWCH1, FOS, FOSB, FOSL1, FOSL2, FOXA1, FOXA2, FOXA3, FOXB1, FOXB2, FOXC1, FOXC2, FOXD1, FOXD2, FOXD3, FOXD4, FOXD4L1, FOXD4L3, FOXD4L4, FOXD4L5, FOXD4L6, FOXE1, FOXE3, FOXF1, FOXF2, FOXG1, FOXH1, FOXI1, FOXI2, FOXI3, FOXJ1, FOXJ2, FOXJ3, FOXK1, FOXK2, FOXL1, FOXL2, FOXM1, FOXN1, FOXN2, FOXN3, FOXN4, FOXO1, FOXO3, FOXO4, FOXO6, FOXP1, FOXP2, FOXP3, FOXP4, FOXQ1, FOXR1, FOXR2, FOXS1, GABPA, GATA1, GATA2, GATA3, GATA4, GATA5, GATA6, GATAD2A, GATAD2B, GBX1, GBX2, GCM1, GCM2, GFI1, GFI1B, GLI1, GLI2, GLI3, GLI4, GLIS1, GLIS2, GLIS3, GLMP, GLYR1, GMEB1, GMEB2, GPBP1, GPBP1L1, GRHL1, GRHL2, GRHL3, GSC, GSC2, GSX1, GSX2, GTF2B, GTF2I, GTF2IRD1, GTF2IRD2, GTF2IRD2B, GTF3A, GZF1, HAND1, HAND2, HBP1, HDX, HELT, HES1, HES2, HES3, HES4, HES5, HES6, HES7, HESX1, HEY1, HEY2, HEYL, HHEX, HIC1, HIC2, HIF1A, HIF3A, HINFP, HIVEP1, HIVEP2, HIVEP3, HLF, HLX, HMBOX1, HMG20A, HMG20B, HMGA1, HMGA2, HMGN3, HMX1, HMX2, HMX3, HNF1A, HNF1B, HNF4A, HNF4G, HOMEZ, HOXA1, HOXA10, HOXA11, HOXA13, HOXA2, HOXA3, HOXA4, HOXA5, HOXA6, HOXA7, HOXA9, HOXB1, HOXB13, HOXB2, HOXB3, HOXB4, HOXB5, HOXB6, HOXB7, HOXB8, HOXB9, HOXC10, HOXC11, HOXC12, HOXC13, HOXC4, HOXC5, HOXC6, HOXC8, HOXC9, HOXD1, HOXD10, HOXD11, HOXD12, HOXD13, HOXD3, HOXD4, HOXD8, HOXD9, HSF1, HSF2, HSF4, HSF5, HSFX1, HSFX2, HSFY1, HSFY2, IKZF1, IKZF2, IKZF3, IKZF4, IKZF5, INSM1, INSM2, IRF1, IRF2, IRF3, IRF4, IRF5, IRF6, IRF7, IRF8, IRF9, IRX1, IRX2, IRX3, IRX4, IRX5, IRX6, ISL1, ISL2, ISX, JAZF1, JDP2, JRK, JRKL, JUN, JUNB, JUND, KAT7, KCMF1, KCNIP3, KDM2A, KDM2B, KDM5B, KIN, KLF1, KLF10, KLF11, KLF12, KLF13, KLF14, KLF15, KLF16, KLF17, KLF2, KLF3, KLF4, KLF5, KLF6, KLF7, KLF8, KLF9, KMT2A, KMT2B, L3MBTL1, L3MBTL3, L3MBTL4, LBX1, LBX2, LCOR, LCORL, LEF1, LEUTX, LHX1, LHX2, LHX3, LHX4, LHX5, LHX6, LHX8, LHX9, LIN28A, LIN28B, LIN54, LMX1A, LMX1B, LTF, LYL1, MAF, MAFA, MAFB, MAFF, MAFG, MAFK, MAX, MAZ, MBD1, MBD2, MBD3, MBD4, MBD6, MBNL2, MECOM, MECP2, MEF2A, MEF2B, MEF2C, MEF2D, MEIS1, MEIS2, MEIS3, MEOX1, MEOX2, MESP1, MESP2, MGA, MITF, MIXL1, MKX, MLX, MLXIP, MLXIPL, MNT, MNX1, MSANTD1, MSANTD3, MSANTD4, MSC, MSGN1, MSX1, MSX2, MTERF1, MTERF2, MTERF3, MTERF4, MTF1, MTF2, MXD1, MXD3, MXD4, MXI1, MYB, MYBL1, MYBL2, MYC, MYCL, MYCN, MYF5, MYF6, MYNN, MYOD1, MYOG, MYPOP, MYRF, MYRFL, MYSM1, MYT1, MYT1L, MZF1, NACC2, NAIF1, NANOG, NANOGNB, NANOGP8, NCOA1, NCOA2, NCOA3, NEUROD1, NEUROD2, NEUROD4, NEUROD6, NEUROG1, NEUROG2, NEUROG3, NFAT5, NFATC1, NFATC2, NFATC3, NFATC4, NFE2, NFE2L1, NFE2L2, NFE2L3, NFIA, NFIB, NFIC, NFIL3, NFIX, NFKB1, NFKB2, NFX1, NFXL1, NFYA, NFYB, NFYC, NHLH1, NHLH2, NKRF, NKX1-1, NKX1-2, NKX2-1, NKX2-2, NKX2-3, NKX2-4, NKX2-5, NKX2-6, NKX2-8, NKX3-1, NKX3-2, NKX6-1, NKX6-2, NKX6-3, NME2, NOBOX, NOTO, NPAS1, NPAS2, NPAS3, NPAS4, NR0B1, NR1D1, NR1D2, NR1H2, NR1H3, NR1H4, NR1I2, NR1I3, NR2C1, NR2C2, NR2E1, NR2E3, NR2F1, NR2F2, NR2F6, NR3C1, NR3C2, NR4A1, NR4A2, NR4A3, NR5A1, NR5A2, NR6A1, NRF1, NRL, OLIG1, OLIG2, OLIG3, ONECUT1, ONECUT2, ONECUT3, OSR1, OSR2, OTP, OTX1, OTX2, OVOL1, OVOL2, OVOL3, PA2G4, PATZ1, PAX1, PAX2, PAX3, PAX4, PAX5, PAX6, PAX7, PAX8, PAX9, PBX1, PBX2, PBX3, PBX4, PCGF2, PCGF6, PDX1, PEG3, PGR, PHF1, PHF20, PHF21A, PHOX2A, PHOX2B, PIN1, PITX1, PITX2, PITX3, PKNOX1, PKNOX2, PLAG1, PLAGL1, PLAGL2, PLSCR1, POGK, POU1F1, POU2AF1, POU2F1, POU2F2, POU2F3, POU3F1, POU3F2, POU3F3, POU3F4, POU4F1, POU4F2, POU4F3, POU5F1, POU5F1B, POU5F2, POU6F1, POU6F2, PPARA, PPARD, PPARG, PRDM1, PRDM10, PRDM12, PRDM13, PRDM14, PRDM15, PRDM16, PRDM2, PRDM4, PRDM5, PRDM6, PRDM8, PRDM9, PREB, PRMT3, PROP1, PROX1, PROX2, PRR12, PRRX1, PRRX2, PTF1A, PURA, PURB, PURG, RAG1, RARA, RARB, RARG, RAX, RAX2, RBAK, RBCK1, RBPJ, RBPJL, RBSN, REL, RELA, RELB, REPIN1, REST, REXO4, RFX1, RFX2, RFX3, RFX4, RFX5, RFX6, RFX7, RFX8, RHOXF1, RHOXF2, RHOXF2B, RLF, RORA, RORB, RORC, RREB1, RUNX1, RUNX2, RUNX3, RXRA, RXRB, RXRG, SAFB, SAFB2, SALL1, SALL2, SALL3, SALL4, SATB1, SATB2, SCAND3, SCMH1, SCML4, SCRT1, SCRT2, SCX, SEBOX, SETBP1, SETDB1, SETDB2, SGSM2, SHOX, SHOX2, SIM1, SIM2, SIX1, SIX2, SIX3, SIX4, SIX5, SIX6, SKI, SKIL, SKOR1, SKOR2, SLC2A4RG, SMAD1, SMAD3, SMAD4, SMAD5, SMAD9, SMYD3, SNAI1, SNAI2, SNAI3, SNAPC2, SNAPC4, SNAPC5, SOHLH1, SOHLH2, SON, SOX1, SOX10, SOX11, SOX12, SOX13, SOX14, SOX15, SOX17, SOX18, SOX2, SOX21, SOX3, SOX30, SOX4, SOX5, SOX6, SOX7, SOX8, SOX9, SP1, SP100, SP110, SP140, SP140L, SP2, SP3, SP4, SP5, SP6, SP7, SP8, SP9, SPDEF, SPEN, SPI1, SPIB, SPIC, SPZ1, SRCAP, SREBF1, SREBF2, SRF, SRY, ST18, STAT1, STAT2, STAT3, STAT4, STAT5A, STAT5B, STAT6, TAL1, TAL2, TBP, TBPL1, TBPL2, TBR1, TBX1, TBX10, TBX15, TBX18, TBX19, TBX2, TBX20, TBX21, TBX22, TBX3, TBX4, TBX5, TBX6, TBXT, TCF12, TCF15, TCF20, TCF21, TCF23, TCF24, TCF3, TCF4, TCF7, TCF7L1, TCF7L2, TCFL5, TEAD1, TEAD2, TEAD3, TEAD4, TEF, TERB1, TERF1, TERF2, TET1, TET2, TET3, TFAP2A, TFAP2B, TFAP2C, TFAP2D, TFAP2E, TFAP4, TFCP2, TFCP2L1, TFDP1, TFDP2, TFDP3, TFE3, TFEB, TFEC, TGIF1, TGIF2, TGIF2LX, TGIF2LY, THAP1, THAP10, THAP11, THAP12, THAP2, THAP3, THAP4, THAP5, THAP6, THAP7, THAP8, THAP9, THRA, THRB, THYN1, TIGD1, TIGD2, TIGD3, TIGD4, TIGD5, TIGD6, TIGD7, TLX1, TLX2, TLX3, TMF1, TOPORS, TP53, TP63, TP73, TPRX1, TRAFD1, TRERF1, TRPS1, TSC22D1, TSHZ1, TSHZ2, TSHZ3, TTF1, TWIST1, TWIST2, UBP1, UNCX, USF1, USF2, USF3, VAX1, VAX2, VDR, VENTX, VEZF1, VSX1, VSX2, WIZ, WT1, XBP1, XPA, YBX1, YBX2, YBX3, YY1, YY2, ZBED1, ZBED11, ZBED2, ZBED3, ZBED4, ZBED5, ZBED6, ZBTB1, ZBTB10, ZBTB11, ZBTB12, ZBTB14, ZBTB16, ZBTB17, ZBTB18, ZBTB2, ZBTB20, ZBTB21, ZBTB22, ZBTB24, ZBTB25, ZBTB26, ZBTB3, ZBTB32, ZBTB33, ZBTB34, ZBTB35, ZBTB37, ZBTB38, ZBTB39, ZBTB4, ZBTB40, ZBTB41, ZBTB42, ZBTB43, ZBTB44, ZBTB45, ZBTB46, ZBTB47, ZBTB48, ZBTB49, ZBTB5, ZBTB6, ZBTB7A, ZBTB7B, ZBTB7C, ZBTB8A, ZBTB8B, ZBTB9, ZC3H8, ZEB1, ZEB2, ZFAT, ZFHX2, ZFHX3, ZFHX4, ZFP1, ZFP14, ZFP2, ZFP28, ZFP3, ZFP30, ZFP37, ZFP41, ZFP42, ZFP57, ZFP62, ZFP64, ZFP69, ZFP69B, ZFP82, ZFP90, ZFP91, ZFP92, ZFPM1, ZFPM2, ZFTA, ZFX, ZFY, ZGLP1, ZGPAT, ZHX1, ZHX2, ZHX3, ZIC1, ZIC2, ZIC3, ZIC4, ZIC5, ZIK1, ZIM2, ZIM3, ZKSCAN1, ZKSCAN2, ZKSCAN3, ZKSCAN4, ZKSCAN5, ZKSCAN7, ZKSCAN8, ZMAT1, ZMAT4, ZNF10, ZNF100, ZNF101, ZNF107, ZNF112, ZNF114, ZNF117, ZNF12, ZNF121, ZNF124, ZNF132, ZNF133, ZNF134, ZNF135, ZNF136, ZNF138, ZNF14, ZNF140, ZNF141, ZNF142, ZNF143, ZNF146, ZNF148, ZNF154, ZNF155, ZNF157, ZNF16, ZNF160, ZNF165, ZNF169, ZNF17, ZNF174, ZNF175, ZNF177, ZNF18, ZNF180, ZNF181, ZNF182, ZNF184, ZNF189, ZNF19, ZNF195, ZNF197, ZNF2, ZNF20, ZNF200, ZNF202, ZNF205, ZNF207, ZNF208, ZNF211, ZNF212, ZNF213, ZNF214, ZNF215, ZNF217, ZNF219, ZNF22, ZNF221, ZNF222, ZNF223, ZNF224, ZNF225, ZNF226, ZNF227, ZNF229, ZNF23, ZNF230, ZNF232, ZNF233, ZNF234, ZNF235, ZNF236, ZNF239, ZNF24, ZNF248, ZNF25, ZNF250, ZNF251, ZNF253, ZNF254, ZNF256, ZNF257, ZNF26, ZNF260, ZNF263, ZNF264, ZNF266, ZNF267, ZNF268, ZNF273, ZNF274, ZNF275, ZNF276, ZNF277, ZNF28, ZNF280A, ZNF280B, ZNF280C, ZNF280D, ZNF281, ZNF282, ZNF283, ZNF284, ZNF285, ZNF286A, ZNF287, ZNF292, ZNF296, ZNF3, ZNF30, ZNF300, ZNF302, ZNF304, ZNF311, ZNF316, ZNF317, ZNF318, ZNF319, ZNF32, ZNF320, ZNF322, ZNF324, ZNF324B, ZNF326, ZNF329, ZNF331, ZNF333, ZNF334, ZNF335, ZNF337, ZNF33A, ZNF33B, ZNF34, ZNF341, ZNF343, ZNF345, ZNF346, ZNF347, ZNF35, ZNF350, ZNF354A, ZNF354B, ZNF354C, ZNF358, ZNF362, ZNF365, ZNF366, ZNF367, ZNF37A, ZNF382, ZNF383, ZNF384, ZNF385A, ZNF385B, ZNF385C, ZNF385D, ZNF391, ZNF394, ZNF395, ZNF396, ZNF397, ZNF398, ZNF404, ZNF407, ZNF408, ZNF41, ZNF410, ZNF414, ZNF415, ZNF416, ZNF417, ZNF418, ZNF419, ZNF420, ZNF423, ZNF425, ZNF426, ZNF428, ZNF429, ZNF43, ZNF430, ZNF431, ZNF432, ZNF433, ZNF436, ZNF438, ZNF439, ZNF44, ZNF440, ZNF441, ZNF442, ZNF443, ZNF444, ZNF445, ZNF446, ZNF449, ZNF45, ZNF451, ZNF454, ZNF460, ZNF461, ZNF462, ZNF467, ZNF468, ZNF469, ZNF470, ZNF471, ZNF473, ZNF474, ZNF479, ZNF48, ZNF480, ZNF483, ZNF484, ZNF485, ZNF486, ZNF487, ZNF488, ZNF490, ZNF491, ZNF492, ZNF493, ZNF496, ZNF497, ZNF500, ZNF501, ZNF502, ZNF503, ZNF506, ZNF507, ZNF510, ZNF511, ZNF512, ZNF512B, ZNF513, ZNF514, ZNF516, ZNF517, ZNF518A, ZNF518B, ZNF519, ZNF521, ZNF524, ZNF525, ZNF526, ZNF527, ZNF528, ZNF529, ZNF530, ZNF532, ZNF534, ZNF536, ZNF540, ZNF541, ZNF543, ZNF544, ZNF546, ZNF547, ZNF548, ZNF549, ZNF550, ZNF551, ZNF552, ZNF554, ZNF555, ZNF556, ZNF557, ZNF558, ZNF559, ZNF560, ZNF561, ZNF562, ZNF563, ZNF564, ZNF565, ZNF566, ZNF567, ZNF568, ZNF569, ZNF57, ZNF570, ZNF571, ZNF572, ZNF573, ZNF574, ZNF575, ZNF576, ZNF577, ZNF578, ZNF579, ZNF580, ZNF581, ZNF582, ZNF583, ZNF584, ZNF585A, ZNF585B, ZNF586, ZNF587, ZNF587B, ZNF589, ZNF592, ZNF594, ZNF595, ZNF596, ZNF597, ZNF598, ZNF599, ZNF600, ZNF605, ZNF606, ZNF607, ZNF608, ZNF609, ZNF610, ZNF611, ZNF613, ZNF614, ZNF615, ZNF616, ZNF618, ZNF619, ZNF620, ZNF621, ZNF623, ZNF624, ZNF625, ZNF626, ZNF627, ZNF628, ZNF629, ZNF630, ZNF639, ZNF641, ZNF644, ZNF646, ZNF648, ZNF649, ZNF652, ZNF653, ZNF654, ZNF655, ZNF658, ZNF66, ZNF660, ZNF662, ZNF664, ZNF665, ZNF667, ZNF668, ZNF669, ZNF670, ZNF671, ZNF672, ZNF674, ZNF675, ZNF676, ZNF677, ZNF678, ZNF679, ZNF680, ZNF681, ZNF682, ZNF683, ZNF684, ZNF687, ZNF688, ZNF689, ZNF69, ZNF691, ZNF692, ZNF695, ZNF696, ZNF697, ZNF699, ZNF7, ZNF70, ZNF700, ZNF701, ZNF703, ZNF704, ZNF705A, ZNF705B, ZNF705D, ZNF705G, ZNF706, ZNF707, ZNF708, ZNF709, ZNF71, ZNF710, ZNF711, ZNF713, ZNF714, ZNF716, ZNF717, ZNF718, ZNF721, ZNF724, ZNF726, ZNF727, ZNF728, ZNF729, ZNF730, ZNF732, ZNF735, ZNF736, ZNF737, ZNF74, ZNF740, ZNF746, ZNF747, ZNF749, ZNF750, ZNF75A, ZNF75D, ZNF76, ZNF761, ZNF763, ZNF764, ZNF765, ZNF766, ZNF768, ZNF77, ZNF770, ZNF771, ZNF772, ZNF773, ZNF774, ZNF775, ZNF776, ZNF777, ZNF778, ZNF780A, ZNF780B, ZNF782, ZNF783, ZNF784, ZNF785, ZNF786, ZNF787, ZNF789, ZNF79, ZNF790, ZNF791, ZNF792, ZNF793, ZNF799, ZNF8, ZNF80, ZNF800, ZNF804A, ZNF804B, ZNF805, ZNF808, ZNF81, ZNF813, ZNF814, ZNF816, ZNF821, ZNF823, ZNF827, ZNF829, ZNF83, ZNF830, ZNF831, ZNF835, ZNF836, ZNF837, ZNF84, ZNF841, ZNF843, ZNF844, ZNF845, ZNF846, ZNF85, ZNF850, ZNF852, ZNF853, ZNF860, ZNF865, ZNF875, ZNF878, ZNF879, ZNF880, ZNF883, ZNF888, ZNF891, ZNF90, ZNF91, ZNF92, ZNF93, ZNF98, ZNF99, ZSCAN1, ZSCAN10, ZSCAN12, ZSCAN16, ZSCAN18, ZSCAN2, ZSCAN20, ZSCAN21, ZSCAN22, ZSCAN23, ZSCAN25, ZSCAN26, ZSCAN29, ZSCAN30, ZSCAN31, ZSCAN32, ZSCAN4, ZSCAN5A, ZSCAN5B, ZSCAN5C, ZSCAN9, ZUP1, ZXDA, ZXDB, ZXDC, ZZZ3

Column: 11658_2025_792_MOESM9_ESM.xlsx-Histone_variants-Unnamed_2
Genes (48): H1-0, H1-1, H1-10, H1-2, H1-3, H1-4, H1-5, H1-6, H1-7, H1-8, H2AB1, H2AC1, H2AC12, H2AC14, H2AC20, H2AC21, H2AC25, H2AC6, H2AC7, H2AJ, H2AX, H2AZ1, H2AZ2, H2BC1, H2BC11, H2BC12, H2BC12L, H2BC13, H2BC14, H2BC15, H2BC17, H2BC18, H2BC21, H2BC26, H2BC3, H2BC5, H2BC9, H2BK1, H2BW1, H2BW2, H3-4, H3-5, H3-7, H3Y1, H3Y2, H4C7, MACROH2A1, MACROH2A2

Column: 11658_2025_792_MOESM11_ESM.xlsx-Sheet1-Supplementary_Table_10_Differentially_expressed_genes_between_MLS_and_EWS
Genes (1623): ABCC2, ABCC9, ABCG2, ABHD4, ABI3BP, ABLIM1, ABLIM2, ABLIM3, ACBD7, ACOT11, ACOT9, ACOX2, ACP3, ACSL5, ACSS1, ACTC1, ACTN1, ACTN2, ADAM12, ADAM19, ADAM22, ADAM33, ADAM9, ADAMTS12, ADAMTS16, ADAMTS2, ADAMTS4, ADAMTS6, ADAMTSL1, ADAMTSL4, ADD2, ADGRA1, ADGRA2, ADGRB3, ADGRE2, ADGRG1, ADGRG2, ADGRG6, ADGRG7, ADGRL1, ADGRV1, ADM, ADORA2B, ADRA1D, ADRB1, ADRB2, ADTRP, AFAP1, AFAP1L1, AFAP1L2, AFF3, AFMID, AFP, AHNAK, AHR, AHRR, AHSG, AIFM2, AJUBA, AK7, AKAP7, AKT3, ALCAM, ALDH1A1, ALDH1A3, ALDH3B1, ALOX5AP, ALPK2, ALX1, AMBN, AMER2, AMIGO2, AMOTL2, ANK2, ANKLE1, ANKRD1, ANKRD13A, ANKRD24, ANKRD44, ANKRD6, ANKRD7, ANLN, ANO5, ANXA1, ANXA10, ANXA2, ANXA3, ANXA8L1, AOPEP, AOX1, AP1M2, AP4B1, APBB1IP, APCDD1, APELA, APLP1, APOBEC3B, APOBEC3G, APOD, APOH, APOL1, APOL2, APOL3, APOL6, AQP3, ARAP2, ARAP3, ARHGAP10, ARHGAP19, ARHGAP20, ARHGAP22, ARHGAP26, ARHGAP29, ARHGAP31, ARHGAP4, ARHGAP42, ARHGEF28, ARHGEF6, ARK2C, ARL4C, ARNT2, ARPP21, ARSD, ARSI, ARSJ, ARSL, ASGR1, ASIC2, ASL, ASPSCR1, ASS1, ATG9B, ATP1A1, ATP1B1, ATP1B2, ATP2B1, ATP2B3, ATP6V0A4, ATXN1, AUTS2, AXL, B3GALT1, B4GALNT4, B4GALT6, BAHCC1, BARHL2, BARX1, BATF2, BAZ2B, BCAR1, BCAR3, BCAS1, BCHE, BCL11A, BCL11B, BCL2, BCOR, BDH1, BDNF, BEND5, BEX1, BEX4, BGN, BICC1, BIN1, BLID, BMAL1, BMAL2, BMP2, BMP4, BMP6, BMP7, BMPR1B, BNC1, BOLA1, C10orf67, C11orf68, C12orf75, C1GALT1C1L, C1QL3, C1orf122, C22orf15, C2CD3, C3orf52, C3orf70, C4BPB, C5, C6orf132, C7orf57, CA11, CA12, CACHD1, CACNA1G, CACNA2D1, CACNB2, CACNG8, CADM3, CADPS2, CALCB, CALCRL, CALHM2, CALU, CAMK1D, CAMK2D, CAMKV, CAMTA2, CAPN5, CAPSL, CARD10, CARD19, CATSPER1, CAVIN1, CAVIN2, CBX4, CBY3, CCBE1, CCDC106, CCDC148, CCDC171, CCDC181, CCDC184, CCDC200, CCDC74A, CCDC80, CCDC85A, CCDC88C, CCDC89, CCL2, CCL5, CCN1, CCN2, CCNB3, CCND1, CCND2, CD109, CD14, CD163L1, CD247, CD248, CD274, CD2AP, CD34, CD44, CD55, CD58, CD59, CD79A, CD99, CDA, CDC42, CDC42EP1, CDC42EP3, CDC50A, CDCP1, CDH13, CDH2, CDH23, CDH7, CDH8, CDK6, CDKL2, CDKN2B, CDO1, CELSR1, CEMIP2, CENPQ, CENPVL3, CEP112, CEP170B, CES1, CES3, CFAP221, CFAP251, CFAP46, CFAP58, CFH, CGREF1, CHAC1, CHCHD10, CHCHD7, CHIC2, CHN2, CHST2, CIART, CKB, CLCA1, CLCF1, CLDN5, CLEC11A, CLIC3, CLIP1, CLIP4, CLSTN2, CLU, CLVS2, CLYBL, CMTM6, CMTM7, CNEP1R1, CNN1, CNN3, CNNM1, CNTN1, CNTN4, CNTNAP2, COL12A1, COL18A1, COL1A1, COL24A1, COL25A1, COL3A1, COL4A5, COL4A6, COL6A2, COL7A1, COL8A1, COLGALT2, COQ8B, COTL1, CPA3, CPA4, CPB2, CPD, CPM, CPNE4, CPNE7, CPPED1, CPQ, CPVL, CRABP1, CRACD, CRACR2B, CREB3L1, CREB5, CREBRF, CRHBP, CRIM1, CRIP2, CRISPLD2, CRLF1, CRMP1, CRYAB, CRYBG1, CRYBG2, CSF1, CSMD3, CSPG4, CSPG5, CSRNP3, CTNNAL1, CTSC, CTTNBP2, CUL4B, CUX2, CXCL1, CXCL2, CXCL3, CXCL5, CXCL8, CXXC4, CYB5R2, CYLD, CYP11A1, CYP26B1, CYP2J2, CYP4F22, CYRIA, DAAM1, DAB1, DAB2, DBP, DCBLD2, DCLK1, DCN, DDAH1, DDX60, DDX60L, DEF6, DENND2C, DENND5B, DGKB, DHRS11, DIO2, DIPK1A, DIPK1B, DIRAS1, DIRAS3, DIXDC1, DKK1, DKK2, DKK3, DLG1, DLG2, DLGAP1, DLK1, DMD, DMKN, DMRTA1, DNAH10, DNAH5, DNAJB4, DNAJC12, DNAJC15, DNAJC22, DNMT3A, DOC2B, DOCK2, DOCK5, DOK1, DOK6, DPP7, DPYD, DPYSL5, DRAM1, DSG2, DST, DTX3, DTX3L, DUS1L, DUSP10, DUSP14, DUSP26, DUSP4, DYNC1I1, DYSF, E2F2, E2F5, E2F6, EAF2, EBF3, EBI3, EBPL, ECE2, ECHDC2, ECM1, EDA, EDA2R, EDN1, EDNRA, EFCAB13, EFEMP1, EFEMP2, EFNA3, EFNB1, EFNB2, EGFL7, EGFR, EHD1, EHD2, ELAPOR1, ELAPOR2, ELL2, ELN, EMP1, EN1, ENC1, ENPEP, ENPP3, ENTREP3, EOGT, EPAS1, EPB41L4B, EPDR1, EPG5, EPHA2, EPHA7, EPHB3, EPHX2, EPHX4, ERAP2, ERBIN, ERFE, ERGIC1, ESM1, ETNPPL, ETS1, ETV4, EVA1A, EYA1, F11R, F2RL1, FAAH, FADS1, FADS2, FAM110A, FAM114A1, FAM13B, FAM3C, FAM86B1, FASN, FAT4, FBN1, FBN2, FBXL14, FBXL7, FBXO15, FCGRT, FCHO2, FCMR, FDX1, FEM1C, FERMT2, FEV, FEZF1, FGF1, FGF13, FGF14, FGF2, FGF5, FGFR4, FH, FHDC1, FHL2, FIBCD1, FILIP1L, FJX1, FLAD1, FLI1, FLNB, FLNC, FLT1, FLT4, FMN1, FMN2, FN1, FNBP1, FNDC3B, FOSL1, FOSL2, FOXG1, FOXO1, FOXP2, FREM1, FRG2, FRMD4A, FRMD6, FST, FSTL1, FTCDNL1, FZD1, FZD3, GAB2, GABBR1, GADD45B, GADD45GIP1, GADL1, GAL, GALNT1, GALNT16, GALNT17, GALNT18, GAS1, GAS6, GATA4, GATA6, GATM, GBE1, GBP3, GCNT1, GDF10, GDF15, GDF6, GDNF, GDPD1, GFRA1, GFRA2, GLB1L2, GLB1L3, GLCCI1, GLG1, GLIPR1, GLIS1, GLIS3, GLRB, GNA14, GNAI1, GNG12, GNPNAT1, GPC1, GPNMB, GPR158, GPR174, GPR176, GPR63, GPRC5A, GPX7, GRAMD1B, GRAMD2B, GRB14, GREM1, GRHL1, GRIK4, GRK5, GRP, GRPR, GSDMD, GSDME, GSG1, GSR, GSTM2, GSTT2B, GUCY1A1, GUCY1A2, GYG2, H1-10, HAND2, HAP1, HBEGF, HBQ1, HCAR1, HCLS1, HDGFL2, HDX, HEG1, HERC6, HES1, HES6, HEXB, HIF1A, HIGD2AP2, HIVEP2, HLA-B, HLA-C, HLX, HMCN1, HMGN5, HNF4G, HOOK1, HOXA1, HOXA3, HOXB13, HOXD10, HOXD13, HOXD9, HPDL, HPGD, HRCT1, HRH1, HS3ST4, HS6ST2, HSD11B1L, HSD11B2, HSD17B8, HSPA2, HTATSF1, HTR1D, HTRA1, HYCC1, ICAM1, ID3, IER3, IFI27, IFI27L2, IFI44, IFI44L, IFIT1, IFIT2, IFIT3, IGF2BP1, IGF2BP2, IGFBP2, IGFBP3, IGFBP6, IGFBP7, IL12A, IL13RA1, IL15, IL1B, IL1R1, IL1RAPL1, IL4I1, IL4R, IL6, IL6R, IL6ST, IL7R, ILK, INKA1, INPP1, INPP4B, INSYN2B, IQGAP1, IQSEC2, IRF1, ISL1, ISM2, ITGA3, ITGA6, ITGB2, ITGBL1, ITIH3, ITM2A, ITPRIPL1, ITPRIPL2, JAG2, JAK1, JAKMIP2, JHY, JPH1, JPH2, JTB, JUN, KATNAL2, KAZN, KBTBD11, KBTBD7, KCNAB3, KCNE4, KCNH2, KCNMA1, KCNN1, KCNN4, KDELR3, KDM7A, KDSR, KHK, KIAA0040, KIAA0319, KIAA1549, KIAA1549L, KIAA1755, KIF1A, KIRREL3, KITLG, KLHL13, KLRG1, KMO, KRT18, KRT33B, KRT34, KRT7, KRT8, KRT80, KRT81, KRT86, KRTAP12-2, KRTAP2-3, L1CAM, L3MBTL1, L3MBTL3, LACTB, LAMA1, LAMC1, LASP1, LAYN, LBH, LCP1, LCTL, LDB2, LDHC, LFNG, LGALS3, LGR5, LIF, LIMD2, LINGO1, LINGO2, LIPI, LIPT2, LKAAEAR1, LMF1, LMO3, LMOD1, LMX1B, LONRF1, LOXHD1, LOXL1, LOXL2, LPAR2, LPAR3, LPIN3, LRAT, LRATD2, LRFN5, LRIG1, LRP1B, LRP4, LRRC10B, LRRC37A3, LRRC45, LRRC4C, LRRC61, LRRC8B, LRRK2, LSAMP, LTBP4, LTBR, LURAP1L, LUZP2, LYPD6, LZTFL1, MAB21L1, MAFB, MAFF, MAGEA9B, MAMDC2, MAML2, MAMLD1, MANSC1, MAP1LC3C, MAP2K3, MAP2K6, MAP3K1, MAP3K14, MAP3K21, MAP3K6, MAP3K7CL, MAPK10, MAPT, MARCHF3, MARCHF4, MAST1, MATCAP1, MATN2, MB21D2, MBD3L3, MBNL2, MBNL3, MCOLN2, MDFI, MDH2, ME3, MEIOB, MEIS1, MEIS2, MERTK, MEST, MET, METTL24, MFAP4, MGAT4A, MGAT5B, MGLL, MGST1, MICAL2, MICALL1, MICALL2, MID1, MILR1, MKRN3, MLC1, MLLT3, MLPH, MME, MMP12, MMP16, MMP19, MMP3, MOB3C, MOCOS, MOSPD1, MOXD1, MPP4, MREG, MRPL23, MRPL33, MS4A8, MSLN, MSRB3, MT1E, MT2A, MTARC2, MTCL1, MTMR11, MTSS1, MVB12B, MVP, MX1, MX2, MYCBPAP, MYH9, MYL12A, MYL6, MYL9, MYLK, MYO18A, MYO1D, MYO1E, MYO5B, MYO7B, MYOF, MYOM2, NAALAD2, NAGS, NALCN, NALF2, NAP1L3, NAPRT, NATD1, NAV2, NAV3, NBL1, NCEH1, NCKAP1L, NCKAP5, NDC80, NDN, NDNF, NDRG1, NDST4, NDUFB10, NEDD4, NEDD9, NEK7, NELL2, NEO1, NETO1, NEURL1, NEXMIF, NEXN, NF2, NFE2, NFE2L3, NFKBIZ, NGF, NGFR, NHLRC1, NHSL2, NIBAN2, NID1, NIPAL1, NKX2-3, NKX3-1, NKX6-1, NLGN4X, NLK, NLRC5, NLRP1, NLRP10, NLRP3, NLRX1, NME4, NMNAT2, NMNAT3, NNMT, NOG, NOL4, NOS1, NOTCH2, NOTCH3, NPL, NPNT, NPPB, NPR3, NPTX2, NPTXR, NPY1R, NPY5R, NQO1, NR0B1, NR1D2, NR2F2, NR2F6, NR3C1, NR6A1, NRIP1, NRIP3, NRP2, NRXN3, NT5E, NTHL1, NTN4, NTNG1, NTRK3, NTS, NUAK1, NUAK2, NUDT10, NUDT11, NUDT16, NUDT17, NUP62CL, NXPH2, NXPH4, OAS2, OASL, OAT, OBSCN, OCIAD2, OGDHL, OGFRL1, OLFM1, OLFM2, OLFM3, OLFML2B, OLR1, OPLAH, OPTN, OR2W3, OSBPL10, OSMR, OTULINL, OXLD1, OXTR, P2RX5, P2RY1, P2RY6, P4HA2, PABPC5, PADI2, PALS1, PAM, PAMR1, PAPSS2, PAQR5, PAQR7, PARD3B, PARM1, PARP14, PARP9, PARVA, PAX3, PAX7, PBLD, PCDH10, PCDH11X, PCDH11Y, PCDH8, PCDHA11, PCDHA12, PCDHA2, PCDHA3, PCDHA4, PCDHAC2, PCDHGA7, PCGF5, PCNX2, PCSK1N, PCSK2, PCSK6, PCTP, PCYT1B, PCYT2, PDCD1LG2, PDE1A, PDE1B, PDE1C, PDE3B, PDE6B, PDE9A, PDF, PDGFA, PDGFB, PDGFRL, PDLIM1, PDLIM2, PDSS1, PEA15, PENK, PER1, PEX11A, PEX6, PEX7, PGLYRP2, PHF11, PHGDH, PHLDA1, PHLDB1, PHLDB2, PHOSPHO1, PHTF1, PICALM, PIK3CD, PIK3CG, PINLYP, PIR, PITPNC1, PITPNM3, PKIA, PKP1, PLA2G15, PLA2G3, PLA2G6, PLAAT1, PLAAT4, PLAC8, PLAG1, PLAT, PLAU, PLAUR, PLCB1, PLCB4, PLCD3, PLCH1, PLCL2, PLCXD3, PLD1, PLEK2, PLEKHA6, PLIN2, PLIN3, PLK2, PLOD2, PLPP3, PLPP7, PLTP, PLXDC2, PLXNA2, PML, PMP22, PNMA3, PODXL2, POFUT2, POPDC1, POTEF, POU3F1, POU4F1, PPARG, PPFIA2, PPFIA3, PPFIBP2, PPIC, PPIL6, PPM1L, PPM1N, PPP1R15A, PPP1R1A, PPP1R3F, PPP2R2B, PPP2R3A, PPP4R1, PRAC1, PRAF2, PRDM1, PRICKLE2, PRKAG2, PRKAR2B, PRKCB, PRKCE, PRKG1, PRLR, PRMT2IP, PROCR, PROSER1, PRR16, PRRT4, PRRX2, PRSS23, PRSS35, PRTFDC1, PRUNE2, PRXL2A, PSAT1, PSG1, PSG11, PSG2, PSG4, PSG5, PSG6, PSG9, PSMB10, PSME2, PSPH, PSTPIP1, PTGER2, PTGER3, PTH2R, PTPN13, PTPN21, PTPN5, PTPN7, PTPRB, PTPRG, PTPRH, PTPRJ, PTPRQ, PTPRR, PTX3, PWWP2B, PXDC1, PYCARD, PYGL, QRFPR, QSER1, QSOX1, RAB12, RAB31, RAB32, RAB33A, RAB39B, RAB3A, RAB3B, RAB40A, RAB5A, RAB5IF, RAB7B, RAB8B, RAC2, RAC3, RADIL, RADX, RAI14, RAMP1, RANBP17, RAP1GAP, RAPH1, RASGEF1B, RASGRF1, RASL10B, RASL11B, RASSF4, RAVER2, RAX, RBM11, RBM20, RBM24, RBMS3, RBP1, RBPMS, RCAN1, RCN1, RCOR1, REEP6, RELT, RENBP, RFLNB, RFTN1, RFTN2, RGL1, RGL3, RGMB, RGS14, RGS16, RGS2, RGS7, RHOBTB3, RHOC, RHOH, RHOU, RIC1, RIGI, RIMBP2, RIN1, RIN2, RIPK4, RIPOR2, RIPOR3, RNASEH2B, RNASET2, RND2, RND3, RNF144A, RNF175, RNF182, RNF44, ROBO2, ROBO4, RPP25, RPS2, RPS27L, RPS6KL1, RRAGD, RRAS2, RTN4R, RUNX1, RUNX2, RUNX3, S100A10, S100A11, S100A13, S100A16, S100A2, S100A3, S100A5, S100A6, S1PR1, SACK1G, SAMD12, SAMD3, SAMD4A, SAMD9, SAMD9L, SAV1, SCHIP1, SCN1A, SCN2A, SCN8A, SCNN1G, SCRN1, SDC2, SDC4, SDCBP2, SDSL, SEL1L3, SELENOP, SELPLG, SEMA3B, SEMA5A, SEMA6A, SEMA7A, SEPTIN3, SEPTIN5, SERPINB1, SERPINB2, SERPINB7, SERPINB8, SERPINE1, SERPINH1, SERPINI1, SERTM1, SFMBT1, SFXN3, SGMS2, SGPP1, SGTB, SH2D2A, SH2D4A, SH3BP4, SH3RF1, SH3TC2, SHISA3, SHISA7, SHROOM1, SIPA1L2, SIX3, SIX4, SLAIN1, SLC12A4, SLC16A10, SLC16A11, SLC16A3, SLC19A2, SLC19A3, SLC1A1, SLC1A4, SLC22A4, SLC24A3, SLC25A21, SLC25A24, SLC27A5, SLC28A3, SLC29A2, SLC2A10, SLC35D2, SLC35F1, SLC37A2, SLC39A13, SLC39A4, SLC39A8, SLC41A2, SLC44A3, SLC47A1, SLC4A3, SLC68A1, SLC6A15, SLC6A17, SLC6A9, SLC7A3, SLC7A8, SLC8A1, SLC9A4, SLC9A7, SLC9D1, SLCO5A1, SLFN5, SLIT3, SLITRK3, SLITRK5, SLX9, SMAD3, SMAD9, SMAGP, SMARCD2, SMARCD3, SMIM10, SMS, SMURF2, SNCA, SNTG2, SNX33, SOAT2, SOCS3, SORBS1, SORD, SORL1, SOSTDC1, SOX2, SOX4, SOX6, SOX8, SP100, SP140L, SPARC, SPART, SPATA13, SPATA20, SPATA22, SPATA6L, SPDL1, SPDYE2, SPEF2, SPEG, SPOCD1, SPOCK1, SPON1, SPTBN2, SPTBN4, SPTLC2, SPTLC3, SQLE, SRD5A3, SRPX2, SSH3, STARD13, STEAP1, STEAP2, STK10, STK33, STMN3, STMN4, STX11, STX3, STXBP6, SUGCT, SUOX, SV2B, SVIL, SWAP70, SYBU, SYCE1, SYN1, SYNC, SYNPR, SYT16, SYTL2, SYTL3, SYTL4, TACC2, TAFA5, TAGLN, TAGLN2, TAP2, TAPBPL, TARBP2, TBC1D10A, TBC1D12, TBC1D2, TBC1D23, TBC1D30, TBCD, TBKBP1, TBX15, TBXA2R, TCAF2, TCERG1L, TCF12, TCF4, TCIRG1, TCN2, TENM1, TENM3, TENT5B, TESC, TFAP2C, TGFB1, TGFB1I1, TGFB2, TGFB3, TGFBI, TGFBR2, THBS1, THRB, THSD1, THSD4, TIMM29, TINCR, TJP1, TJP2, TLE4, TLR4, TLR5, TM7SF2, TMC3, TMEFF2, TMEM114, TMEM117, TMEM123, TMEM150C, TMEM160, TMEM170B, TMEM200A, TMEM229A, TMEM268, TMEM37, TMEM40, TMEM43, TMEM47, TMEM52, TMEM52B, TMEM74, TMSB10, TMSB4X, TMT1A, TMTC4, TNC, TNFAIP2, TNFAIP6, TNFRSF12A, TNFRSF1B, TNFRSF9, TNFSF13B, TNIK, TNS1, TNS2, TNS3, TOM1L2, TOR4A, TOX3, TPD52L1, TPM1, TPMT, TPTE2, TRABD2A, TRAF1, TRAF3IP2, TRAF3IP3, TRAM2, TRIB1, TRIB2, TRIM14, TRIM21, TRIM22, TRIM46, TRIM58, TRIM6, TRIM65, TRIO, TRMT9B, TRPC1, TRPM2, TRPM4, TRPV3, TSC22D3, TSPAN1, TSPAN11, TSPAN13, TSPEAR, TSPYL4, TTC13, TTPA, TTYH2, TUBA4A, TUBB4A, TUFT1, TWIST2, TXK, TYSND1, UAP1, UBA7, UBASH3B, UGCG, UGT3A2, UGT8, ULBP1, UNC5B, UPP1, UQCC5, USP2, USP21, USP44, USP48, UTS2, UTS2B, VAMP5, VAT1L, VAX1, VCL, VEGFC, VEPH1, VIT, VMO1, VSIR, VWCE, VXN, WASF1, WDR17, WFDC3, WIPF3, WNK2, WNK3, WNT10B, WNT5B, WNT7B, XAF1, XAGE1B, XG, XKR4, YIPF5, ZBTB16, ZBTB38, ZC3H12B, ZC3H13, ZCCHC18, ZDHHC2, ZDHHC23, ZFYVE28, ZIC1, ZIC4, ZMAT4, ZNF214, ZNF229, ZNF233, ZNF25, ZNF334, ZNF365, ZNF385A, ZNF404, ZNF423, ZNF462, ZNF467, ZNF501, ZNF532, ZNF587, ZNF652, ZNF660, ZNF692, ZNF699, ZNF703, ZNF704, ZNF786, ZP1, ZP3, ZYX
